Paper: PMC8832751
Source: Rummagene, which extracts columns of genes from supplementary tables. Genes are given as human symbols even where the study used another organism, and not in the table's order.

Column: 13148_2022_1242_MOESM1_ESM.xlsx-Supplementary_Table_1-Unnamed_4
Caption: of aberrations at different levels of the genome (i.e., genetic, epigenetic, transcriptomic, and proteomic) [**1**]  Additional file 1. List of analyzed regions (positions according to hg19 assembly)
Genes (24): C1R CALCA CD34 CDH1 CDKN2B CEBPA CIBAR1 DLX4 ESR1 F2RL1 GPX3 GZMB LZTS2 MYOD1 NKD2 NR6A1 PBX3 RASSF1 RHOC SCRN1 SFRP1 SFRP2 SOCS1 VWA8
